Gene lists read by software from the paper's tables and supplementary files (Rummagene). Names were converted to human gene symbols, whatever the organism studied; row order is not kept.

Genes (7): ALK, ASPM, BRAF, ERBB3, EZH2, KMT2C, SMARCB1
Column: medi-100-e24917.nxml--Single-nucleotide_variants
Caption: identify potential molecular mechanisms of resistance and seek for other actionable mutations, NGS of **1**  Somatic mutations detected by next-generation sequencingGeneBRAFEZH2SMARCB1ASPMMLL3ALKERBB3

Paper: PMC7909161
